Paper: PMC8258464
Gene lists read by software from the paper's tables and supplementary files (Rummagene). Names were converted to human gene symbols, whatever the organism studied; row order is not kept.

Column: Supplementary_Data1.xlsx-miR-106a-5p-Data_S1_Target_genes_miR-106a-5p
Caption: genes for miR-103a-3p and 771 genes for miR-29a-3p in both databases (Fig. S1 and **Data S1**)  Supporting Data
Genes (941): AAK1, ABCA1, ABCG4, ABHD2, ABHD5, ABI1, ABL2, ACBD5, ACIN1, ACSL4, ACTR1A, ADAM9, ADAMTS5, AEN, AFF1, AFF4, AGFG2, AHNAK, AHRR, AJUBA, AK4, AKAP11, AKAP13, AKT3, AKTIP, ALX4, AMER2, ANKFY1, ANKH, ANKIB1, ANKRD13C, ANKRD17, ANKRD29, ANKRD33B, ANKRD50, ANKRD52, ANO6, AP2B1, AP3D1, APBB2, APCDD1, APP, ARAP2, ARHGAP1, ARHGAP12, ARHGAP26, ARHGAP35, ARHGEF10, ARHGEF11, ARHGEF18, ARHGEF28, ARHGEF3, ARID4A, ARID4B, ARL1, ARL4C, ARMC8, ARSJ, ASXL3, ATAD2, ATE1, ATG14, ATG16L1, ATG2B, ATG7, ATL3, ATP1A2, ATXN1, ATXN1L, ATXN7L1, B3GALT2, BAHD1, BAMBI, BBX, BCL11B, BCL2L11, BCR, BECN1, BHLHE41, BICC1, BICD2, BMP2, BMPR2, BNC2, BNIP2, BRMS1L, BRWD1, BTBD10, BTBD7, BTG2, BTG3, C2CD2, C2orf69, C3orf38, C3orf70, C6orf120, CABLES1, CACUL1, CADM2, CALD1, CAMK2N1, CAMK2N2, CAMTA2, CAPN15, CAPRIN2, CC2D1A, CCDC71L, CCL1, CCND1, CCND2, CCNG2, CCSER2, CD274, CD69, CDC23, CDC37L1, CDC40, CDCA7, CDH24, CDKN1A, CELSR2, CENPQ, CEP120, CEP128, CEP170, CEP97, CERCAM, CERS6, CFL2, CHAF1A, CHD5, CHD9, CHIC1, CHRM2, CIT, CLIP4, CLOCK, CMKLR1, CMPK1, CMTR2, CNGB3, CNN1, CNOT12, CNOT6L, CNOT7, COL19A1, COL4A1, COL4A3, COQ2, CORO2B, COX7A2L, COX8C, CPEB3, CREB1, CREB5, CREBRF, CRIM1, CRIPT, CRK, CROT, CRY2, CRYBG3, CSGALNACT1, CSRNP3, CTDSPL2, CTSA, CXCL14, CYB561D1, CYBRD1, CYP26B1, CYP2U1, DAB2, DAZAP2, DCBLD2, DCUN1D3, DDHD1, DDX5, DEDD, DENND10, DENND11, DENND5B, DERL2, DGKH, DIP2A, DMRTA2, DNAJB9, DNAJC16, DNAJC27, DNAL1, DOCK4, DOK6, DORIP1, DPYSL2, DPYSL5, DRD1, DSG4, DSTYK, DUSP2, DUSP8, DYNC1LI2, E2F1, E2F2, E2F3, E2F5, EDA2R, EEA1, EEIG1, EFCAB14, EGLN1, EGLN3, EGR2, EIF4G2, EIF4H, EIF5A2, ELAVL2, ELK3, ELK4, ENPP5, ENTPD4, ENTREP2, EPGN, EPHA4, EPHA5, EPHA7, EPHB4, ERBB3, ERC1, EREG, ERI1, ESR1, ETV1, EXPH5, EZH1, F3, FAF2, FAM117A, FAM117B, FAM13A, FAM13C, FAM168A, FAM199X, FAM219B, FAM3C, FASTK, FAT2, FAT4, FBXL3, FBXL5, FBXO21, FBXO28, FBXO31, FBXO48, FCHO2, FEM1B, FEM1C, FGD1, FGD4, FGD5, FGF12, FGF4, FGF5, FIBIN, FJX1, FLT1, FMNL3, FNBP1L, FNBP4, FNDC3A, FNDC3B, FOXA1, FOXJ2, FOXJ3, FOXK2, FOXL2, FRMD4A, FRMD4B, FRMD6, FRS2, FSD1L, FURIN, FXR1, FYCO1, FZD3, GAB1, GABBR2, GALNT10, GBF1, GDF11, GGCX, GID4, GIGYF1, GIT2, GJA1, GLIS3, GMCL1, GNB5, GNS, GOLGA1, GOSR1, GPC6, GPR137B, GPR137C, GPR6, GPR63, GXYLT1, HAPSTR1, HAS2, HAUS8, HBP1, HCN4, HDAC4, HECA, HECTD2, HEG1, HIF1A, HLF, HMBOX1, HMGA2, HMGB3, HOOK3, HP1BP3, HPS5, HS3ST5, HSPA8, HTR2A, HYCC2, IGF2BP1, IGSF10, IKZF4, IL17RD, IL1RAP, IL25, IL6ST, INO80, INTS6, IPCEF1, IPMK, IPO7, IPO9, IQSEC1, IQSEC2, IRF1, IRF9, ISM1, ISM2, ITCH, ITFG1, ITGA4, ITGB8, ITPKB, ITPRIPL2, JAK1, JAZF1, KAT2B, KATNAL1, KCNB1, KCNJ10, KCNK10, KDM2A, KIAA0513, KIAA1671, KIF23, KIF26B, KIF3B, KIF5A, KLF10, KLF11, KLF12, KLF3, KLF9, KLHL15, KLHL2, KLHL20, KLHL28, KLHL36, KMT2A, KMT2B, KMT2C, KPNA2, KPNA3, KPNA4, L3MBTL3, LAMA3, LAMP5, LAPTM4A, LASP1, LCOR, LDLR, LDLRAP1, LHX6, LHX8, LIF, LIMA1, LIMK1, LMO3, LPGAT1, LRCH1, LRIG1, LRP1B, LRP8, LRRC20, LRRC55, LUZP1, LYPD6, LYST, LZIC, M6PR, MAP3K1, MAP3K12, MAP3K2, MAP3K3, MAP3K5, MAP3K8, MAP3K9, MAP7, MAPK1, MAPK4, MAPRE1, MAPRE3, MARCHF6, MARCHF8, MAST3, MASTL, MAT2B, MBD5, MCC, MCF2L, MCL1, MCM3, MECP2, MED12L, MED17, METAP1, MEX3D, MFAP3L, MFN2, MID1, MIDN, MIMS1, MINK1, MKLN1, MKNK2, MKRN1, MMP2, MMP24, MPDZ, MSMO1, MTF1, MTMR3, MXD1, MXI1, MYCL, MYCN, MYLIP, MYNN, MYO1D, MYO5B, MYT1L, NAA30, NABP1, NACC2, NAGK, NANOS1, NAPEPLD, NAV2, NBEA, NCEH1, NCKAP5, NCOA3, NDEL1, NEDD4L, NEK9, NETO2, NEURL1B, NEUROG1, NEUROG2, NFAT5, NFIB, NFIC, NHLRC3, NHSL3, NIBAN1, NIBAN2, NIN, NKIRAS1, NOL4, NPAS2, NPAS3, NPAT, NPLOC4, NPM1, NR2C2, NR4A2, NR4A3, NRBP1, NRIP3, NRSN1, NTN4, NTNG1, NUFIP2, NUP35, OCRL, ORMDL3, OSBPL5, OSM, OSR1, OSTM1, OTUD1, OTUD4, OXR1, PAF1, PAFAH1B1, PAFAH1B2, PANK3, PANX2, PARD6B, PBX3, PCDHA1, PCDHA10, PCDHA11, PCDHA12, PCDHA13, PCDHA2, PCDHA3, PCDHA4, PCDHA5, PCDHA6, PCDHA7, PCDHA8, PCDHA9, PCDHAC1, PCDHAC2, PCMTD1, PDCD1LG2, PDE3B, PDGFRA, PDK3, PDLIM5, PDPR, PEAK1, PEX5L, PFKFB3, PFKP, PFN2, PGBD5, PGM2L1, PGP, PHAF1, PHC3, PHF1, PHIP, PHLPP2, PHTF2, PIK3R1, PIP4K2A, PITPNA, PKD1, PKD2, PKIA, PKN2, PKNOX1, PLAG1, PLAGL2, PLCB1, PLEKHA3, PLEKHM1, PLEKHO2, PLS1, PLSCR4, PLXDC2, PLXNA1, POLQ, POLR3G, PON2, PPARA, PPARD, PPM1A, PPP1R15B, PPP1R21, PPP1R3B, PPP2R2A, PPP3R1, PPP6C, PPP6R2, PPP6R3, PRDM10, PRDM6, PREX1, PRR14L, PRR15, PRR16, PRRG1, PRRG4, PRRX1, PSD, PTGDR, PTGFRN, PTGR3, PTHLH, PTPDC1, PTPN21, PTPN3, PTPN4, PTPRD, PTPRJ, PURA, PURB, PXK, RAB10, RAB11FIP1, RAB11FIP4, RAB11FIP5, RAB12, RAB22A, RAB30, RAB5B, RAB8B, RABEP1, RACGAP1, RAP2C, RAPGEF4, RAPGEFL1, RAPH1, RARB, RASA2, RASD1, RASGEF1A, RASGRF2, RASL11B, RASSF2, RB1, RB1CC1, RBBP7, RBL1, RBL2, RBMS1, RCOR1, REEP3, REPS2, REST, REV3L, RGL1, RGMA, RGMB, RGS4, RHOC, RLIM, RND3, RNF128, RNF13, RNF145, RNF2, RNF217, RNF38, RNF6, ROCK2, RORA, RORC, RPS6KA1, RPS6KA2, RPS6KA4, RPS6KA5, RPS6KA6, RRAGD, RRM2, RSBN1, RUFY2, RUNX3, S1PR1, SACS, SALL1, SALL3, SAMD12, SAMD8, SAR1B, SASH1, SCAMP2, SCAMP5, SCN1A, SCN2A, SCN2B, SDC2, SEMA4B, SEMA5A, SEMA7A, SERP1, SERTAD2, SESN2, SESN3, SFMBT1, SFXN5, SGTB, SH2D5, SH3BP5, SH3PXD2A, SHANK2, SHOC2, SIK1, SIRPA, SKI, SLAIN2, SLC11A1, SLC16A6, SLC16A9, SLC17A7, SLC22A23, SLC24A2, SLC24A4, SLC25A27, SLC25A36, SLC29A2, SLC2A4, SLC30A7, SLC33A1, SLC35F3, SLC36A1, SLC39A6, SLC40A1, SLC41A1, SLC45A4, SLC46A3, SLC4A4, SLC5A3, SLC6A9, SLITRK2, SLITRK3, SMAD1, SMAD5, SMAD6, SMAD7, SMIM14, SMOC1, SMOC2, SNTB2, SNTG1, SNX12, SNX16, SNX21, SNX8, SNX9, SOBP, SOCS6, SORL1, SOS1, SOWAHC, SOX4, SP8, SPOPL, SPRED1, SPRY4, SPTY2D1, SQSTM1, SRCIN1, SRGAP1, SRGAP3, SRPK2, SS18L1, SSH1, SSX2IP, ST3GAL1, ST6GALNAC3, ST6GALNAC6, ST8SIA2, STAT3, STC1, STK11, STK11IP, STK17B, STK38, STRIP2, STX6, STXBP5, STYX, SUCO, SULF1, SUMF1, SYTL4, TADA2B, TAFA1, TAGAP, TANC1, TANC2, TAOK1, TAOK3, TBC1D15, TBC1D17, TBC1D2, TBC1D20, TBC1D8B, TBC1D9, TBCEL, TBL1X, TBX3, TCF4, TCF7L1, TENM1, TET1, TET3, TGFB1I1, TGFBR2, THBS2, THRA, TIAM1, TIMP2, TLE4, TMBIM6, TMCC1, TMEM100, TMEM123, TMEM127, TMEM132B, TMEM167A, TMEM168, TMEM25, TMEM50B, TMEM64, TMTC1, TMUB2, TMX3, TNFAIP1, TNFRSF21, TNFSF11, TNKS2, TNRC6B, TNRC6C, TNS1, TOPORS, TP53INP1, TP73, TPRG1L, TRAPPC10, TRAPPC14, TRIM3, TRIM36, TRIM37, TRIM8, TRIP10, TRIP11, TRPV6, TSC22D2, TSG101, TSHZ3, TSKU, TSPAN9, TTC39C, TTPAL, TUSC2, TWF1, TXLNA, TXNIP, U2SURP, UBASH3A, UBASH3B, UBE2B, UBE2J1, UBE2Q2, UBE2W, UBE3C, UBR5, UBXN2A, UEVLD, ULK1, UNC80, UNK, UNKL, URI1, USP24, USP28, USP3, USP31, USP32, USP46, USP53, USP6, UXS1, VANGL1, VASH2, VASP, VEGFA, VLDLR, VPS26A, VSX1, WDFY2, WDFY3, WDR37, WEE1, WFS1, WNK1, WNK3, WNT9B, XIAP, XRN1, XRRA1, YES1, YOD1, YPEL2, YPEL4, YTHDF3, ZBTB18, ZBTB20, ZBTB21, ZBTB33, ZBTB4, ZBTB41, ZBTB47, ZBTB6, ZBTB7A, ZBTB8A, ZBTB9, ZC3H12C, ZC3H7B, ZDHHC1, ZDHHC8, ZDHHC9, ZFAND4, ZFP91, ZFPM2, ZFYVE26, ZFYVE9, ZHX2, ZNF148, ZNF2, ZNF202, ZNF217, ZNF236, ZNF25, ZNF280B, ZNF362, ZNF367, ZNF385A, ZNF512B, ZNF532, ZNF597, ZNF652, ZNF704, ZNF800, ZNF805, ZNF827, ZNFX1, ZRANB1, ZXDA

Column: Supplementary_Data1.xlsx-miR-103a-3p-S1_-_Target_genes_miR-103a-3p
Caption: genes for miR-103a-3p and 771 genes for miR-29a-3p in both databases (Fig. S1 and **Data S1**)  Supporting Data
Genes (435): ABHD2, ABL2, ACER3, ACOX1, ACTG1, ACVR2B, ADAMTSL3, ADCYAP1, AFF4, AGFG1, AK2, AKIRIN2, AMMECR1, AMOT, ANK1, ANK3, ANKFY1, ANKIB1, ANO3, APBA1, APPL1, AQP11, ARHGAP17, ARHGAP19, ARHGAP5, ARID4A, ARIH1, ARIH2, ARL8A, ARMC1, ARMC8, ASH1L, ASIC1, ATL2, ATP13A3, ATP1B2, ATXN1, ATXN1L, ATXN7L1, AVL9, AXIN2, BACH2, BAZ2A, BAZ2B, BCAT2, BCL2L13, BDNF, BLMH, BOLA3, BTG2, BTLA, BTRC, C2CD5, CAB39, CACNA1C, CACNA2D1, CALU, CAMK2G, CAMKK1, CAPZA2, CARM1, CC2D1B, CCDC50, CCDC6, CCNJ, CCNYL1, CDC37L1, CDK14, CDK6, CDK8, CELSR2, CEP85L, CHD1, CHD2, CHD6, CHIC1, CHRM1, CHST11, CLIP1, CLOCK, CNNM2, CNTNAP1, COBLL1, CORO2B, CPEB3, CRELD1, CSNK1G2, CSNK1G3, CTNND1, CUL4A, DCBLD2, DCP1A, DCUN1D3, DESI1, DICER1, DKK1, DLG5, DLL1, DNAJB4, DNAJC3, DPP8, DSC3, DUS1L, DYNC1LI2, DYRK2, EBF1, EDA, EDIL3, EIF4B, EIF5, ELK4, EN2, ENPP2, ENTPD4, ENTPD7, ENTREP3, ERLIN1, ESR1, ETF1, ETNK1, EVA1A, FAF2, FAM110C, FAM117B, FAM81A, FAT4, FBXL18, FBXL20, FBXW7, FERMT2, FEZF1, FGF2, FGF7, FLOT2, FOXJ2, FOXP1, FRYL, FUCA2, FURIN, G3BP2, GABRB1, GABRG2, GALNT13, GALNT7, GATAD2A, GATAD2B, GGA3, GIT2, GLRA2, GNPNAT1, GNS, GPATCH8, GPC6, GPCPD1, GPR12, GPR6, GREM2, GRIN2A, GSKIP, GSTCD, HAPSTR1, HAUS5, HELZ, HERC2, HIC2, HMGA1, HMGA2, HOXD10, HTT, IARS1, IGSF3, IHH, IRF2BP2, JAKMIP2, KANK4, KAT7, KATNBL1, KCND1, KIF1B, KIF21A, KIF23, KIF3B, KIF5A, KIF5C, KLF4, KLF7, KPNA1, KPNA3, LARP4B, LATS2, LCOR, LIN28A, LONRF1, LRP1B, LRP2, LRRC15, MAPK8, MARCHF3, MBNL1, MBNL2, MBNL3, MCFD2, MED26, MEF2D, MFN2, MIF4GD, MMS19, MSI2, MTFR1L, MTMR3, MTMR4, MYBL1, MYCN, MYH9, N4BP1, NAA15, NAA20, NAV2, NDEL1, NEDD9, NF1, NFAT5, NFIA, NFIB, NOS1, NOVA1, NPAS2, NPAS3, NR1D2, NR2C2, NR4A3, NRIP1, NSG1, NUDCD2, NUP50, OGT, OSBPL6, OTUD4, PABPC1L, PACSIN1, PAFAH1B2, PAG1, PAK3, PALM2AKAP2, PAWR, PCDH17, PCGF2, PDCD10, PDE3B, PDE4D, PDE8B, PDIK1L, PDK3, PDK4, PDS5A, PDZD8, PGRMC2, PHF20, PHF5A, PHYHIPL, PIK3R1, PITPNA, PLCB1, PLEKHA1, PLEKHF2, POLDIP2, PPIL4, PPIP5K2, PPM1E, PPP2R3C, PPP2R5C, PPP3R1, PPP6C, PPP6R2, PRKAB2, PRKCE, PRKG1, PRP4K, PRR14L, PRRT2, PSMF1, PTH, PTPN4, PURB, RAB10, RAB11FIP2, RAB1B, RAB30, RAB40AL, RAI14, RAN, RAP2C, RASSF5, RASSF8, RBAK, RBM24, RC3H1, RCAN1, REST, RIMS3, RNF125, RNF157, RNF38, ROR1, RORA, RPUSD1, RRAGC, RSPO3, RUNX1T1, RYBP, SALL1, SALL4, SATB2, SBNO1, SCAF8, SCAMP5, SCN1A, SCN2A, SCN8A, SDCBP, SEC22C, SEMA6A, SEPTIN5, SEPTIN6, SETD5, SGMS2, SH3BP4, SH3BP5, SIK2, SIPA1L2, SIX4, SLAIN2, SLC20A2, SLC25A37, SLC2A14, SLC2A3, SLC35A3, SLC35G1, SLC44A1, SLC45A4, SLITRK1, SMARCE1, SMS, SNCG, SNRK, SNX12, SNX18, SNX3, SOWAHC, SOX6, SPATS2L, SPRY2, SPRY3, SREK1, SRGAP1, ST3GAL2, ST8SIA3, STAG1, STAMBPL1, STRIP1, STRN, SUN2, SUZ12, SV2C, SVEP1, SYDE2, SYNDIG1, TAOK3, TBC1D19, TBKBP1, TBPL1, TDG, TGFBR3, TGIF2, TGM3, THOC2, THSD7A, THY1, TJP1, TLE4, TLK1, TM7SF3, TMEM260, TMEM47, TNPO1, TNRC6B, TPD52, TRABD2B, TRAF3, TRIAP1, TRIM71, TSHZ2, TSLIG3A, TSPAN5, TTLL7, TWF1, UBE2J1, UBE2Q1, UBE2R2, UBE4A, UBL3, UBR3, UBR4, UGGT1, UHMK1, UMOD, UNC80, UPF2, USP42, VAMP1, VAMP8, VAV3, VCAN, VCF1, VCL, VPS4A, WNK1, WNT16, WNT3A, WWP1, YAF2, YTHDC1, YWHAH, ZBTB10, ZBTB39, ZC3H12C, ZC3H7B, ZCCHC2, ZFPM2, ZHX1, ZMYM2, ZNF449, ZNF711, ZNRF2, ZNRF3

Column: Supplementary_Data1.xlsx-miR-29a-3p-S1_-_Target_genes_miR-29a-3p
Caption: genes for miR-103a-3p and 771 genes for miR-29a-3p in both databases (Fig. S1 and **Data S1**)  Supporting Data
Genes (769): AAR2, ABCB6, ABCE1, ABHD5, ACTN2, ACVR2A, ADAM12, ADAM19, ADAMTS10, ADAMTS17, ADAMTS18, ADAMTS2, ADAMTS7, ADAMTS9, AFF4, AGPAT4, AK1, AKAP13, AKAP5, AKT3, AMER1, AMMECR1L, AMOT, ANKRD13B, ANKRD13C, ANKRD27, ANKRD52, ANTXR2, AP1G1, AP3M1, AP4E1, AQP4, ARF5, ARFGEF2, ARHGEF10, ARID1B, ARK2C, ARL4A, ARMC8, ARNT, ARPP19, ARRDC3, ARVCF, ASAP2, ASXL3, ATAD2B, ATP1B4, ATP2B4, ATP6V1A, ATRN, B3GNT5, BACE1, BACH2, BAK1, BCL11B, BCORL1, BLMH, BMF, BRWD1, BRWD3, BTG2, C11orf87, C1QTNF6, C1orf226, C21orf91, C5orf15, C5orf24, C9orf72, CA3, CACFD1, CACNA1A, CACNA1B, CACNA1C, CALCR, CALM3, CALU, CAMK2G, CAMK4, CAMSAP2, CAND1, CAV2, CBX5, CBX6, CCDC117, CCDC88A, CCNA2, CCND2, CCNJ, CCNL2, CCNT2, CCNYL1, CCSAP, CCSER2, CD276, CDC42, CDC42BPA, CDC42SE1, CDC7, CDCA4, CDK6, CELF2, CEP97, CFL2, CHFR, CHIC2, CHMP6, CHSY1, CILP2, CLCN5, CLDN1, CLEC2L, CLK2, CLMN, CMPK1, CNOT8, CNR1, COL11A1, COL15A1, COL19A1, COL1A1, COL1A2, COL21A1, COL22A1, COL25A1, COL27A1, COL2A1, COL3A1, COL4A1, COL4A2, COL4A3, COL4A4, COL4A5, COL4A6, COL5A1, COL5A2, COL5A3, COL6A2, COL6A3, COL6A6, COL7A1, COL9A1, COMMD2, CPEB3, CPM, CPS1, CPSF7, CREB5, CRISPLD1, CSGALNACT2, CSRNP2, CTDSPL2, CTNNBIP1, CTNND1, CTPS1, CUEDC1, CX3CL1, DAAM1, DAAM2, DCAF12, DCAF12L1, DCAF7, DCLK3, DCP2, DCUN1D4, DCX, DDX3X, DDX3Y, DDX46, DDX6, DENND6A, DGKD, DGKH, DICER1, DIO2, DIP2C, DLG2, DNAJB11, DNM3, DNMT3A, DNMT3B, DOLPP1, DOT1L, DPP4, DPYSL2, DPYSL3, DPYSL5, DRP2, DSG3, DTWD2, DTX4, DYNLT1, E2F7, EDC3, EFNA5, EHD2, EIF3J, EIF4E2, ELF2, ELN, ELOVL4, EML4, EML5, EML6, EMP1, ENHO, ENPP2, ENTPD7, EOMES, EPC1, EPHB3, ERC1, ERCC6, ERLIN2, ERP44, ETV4, ETV6, F11R, FAM13B, FAM167A, FAM168B, FAM193B, FAM3C, FBN1, FBRS, FBXL20, FBXW7, FBXW9, FEM1B, FERMT2, FGD4, FKBP4, FNDC5, FOS, FOXJ2, FOXO3, FRAS1, FRAT2, FREM1, FREM2, FRMD4A, FRS2, FSTL1, GAB1, GARRE1, GAS7, GGCT, GID4, GID8, GLIS2, GNB4, GNG12, GNG2, GOLGA7, GPAM, GPATCH2, GPCPD1, GPR37, GPX7, GRAMD1B, GRAP2, GRIP1, GRM4, GSK3B, GSTA4, GTPBP2, GXYLT2, HAPLN1, HAPLN3, HAPSTR1, HAS3, HBEGF, HBP1, HDAC4, HECW1, HELZ, HIF3A, HIP1, HLF, HMCN1, HMGCR, HMGCS1, HMGN3, HNF4G, HNRNPF, HOOK3, HRK, HS3ST3B1, HSPA4L, HTR6, HTR7, ICOS, ID1, IDE, IFFO1, IFFO2, IFI30, IGF1, IL1RAP, ILDR2, IMPDH1, INA, ING2, INO80D, INSIG1, IQCJ-SCHIP1, IREB2, ISG20L2, ISL1, ISLR2, ITGA11, ITGA6, ITGB1, JARID2, JAZF1, JMY, JOSD1, KBTBD8, KCNC2, KCNIP2, KCNK10, KCTD1, KCTD15, KCTD20, KCTD3, KCTD5, KDM2A, KDM4B, KDM5A, KDM5B, KDM6B, KIAA1549, KIAA1549L, KIF26A, KIF26B, KIF5B, KLF12, KLF4, KLHDC3, KLHL25, KLHL28, KLHL8, KNOP1, KPNA1, KPNB1, LAMA2, LAMC1, LAMTOR1, LARP4, LARP4B, LASP1, LDLRAD3, LDLRAD4, LDLRAP1, LEP, LGI3, LIF, LIMS1, LIN7A, LMX1A, LOX, LOXL2, LOXL4, LPL, LRATD2, LRP6, LSM11, LYSMD1, MACROH2A1, MAFB, MAFG, MAP2K6, MAP3K2, MAP4K4, MAPK10, MAPKBP1, MAPRE1, MAPRE2, MARCHF1, MARK3, MATCAP1, MATCAP2, MAU2, MBD5, MBTD1, MCL1, MED12L, MED26, MED28, MEGF6, MEST, METAP2, MEX3B, MFAP3, MGA, MIB1, MIDEAS, MIER3, MLF1, MLIP, MLXIP, MMP24, MOB1A, MORF4L1, MPZL3, MSTN, MTMR4, MTX3, MXD1, MXI1, MYBL2, MYCN, N4BP2, N4BP2L1, NAA40, NANOS1, NAPB, NASP, NAV1, NAV2, NAV3, NCKAP5, NCOA3, NCOA4, NDN, NDST1, NEGR1, NFAT5, NFATC3, NFIA, NFIC, NID1, NKIRAS2, NKRF, NLGN3, NLRX1, NOTCH2, NPAS3, NPAS4, NPM3, NRAS, NREP, NRSN1, NSD1, NUDT11, NUFIP2, NUP160, OSBP, OSBPL3, OSBPL6, OSTC, OTUB2, OTUD4, P2RX5, PAG1, PAIP2, PALM, PALM2AKAP2, PAN2, PAPOLG, PARG, PCDH17, PCDHA1, PCDHA10, PCDHA11, PCDHA12, PCDHA13, PCDHA2, PCDHA3, PCDHA4, PCDHA5, PCDHA6, PCDHA7, PCDHA8, PCDHA9, PCDHAC1, PCDHAC2, PCGF3, PCSK5, PCYT1B, PDGFB, PDGFC, PDHX, PDIK1L, PDP2, PER3, PEX5, PGAP1, PGAP2, PHACTR2, PHC1, PHF21A, PHLDB3, PI15, PIK3CB, PIK3R1, PIK3R3, PITPNM2, PLAG1, PLCG2, PLEKHA1, PLEKHA8, PLEKHF2, PLGLB1, PLGLB2, PLP1, PLXNA1, PLXNC1, PMP22, POGLUT2, POLE3, POLR1D, POPDC1, PPIC, PPIP5K2, PPM1D, PPM1E, PPP1R13B, PPP1R15B, PPP1R3D, PRICKLE2, PRKAB2, PRKG1, PRKRA, PROM1, PROSER1, PRPF40A, PRR14L, PRR3, PRRC2C, PTBP3, PTEN, PTP4A1, PTPN4, PTPRK, PXDN, R3HDM4, RAB12, RAB15, RAB30, RAB3C, RAB40C, RAB6B, RALGPS1, RAP1A, RAP1GDS1, RAPGEFL1, RARB, RASAL2, RBAK, RCC2, RCOR1, REL, REPS2, RERE, REST, REV3L, RFX7, RHOBTB1, RIC8A, RIT1, RLF, RMND5A, RNF138, RNF19A, RNF217, RNF39, ROBO1, RORA, RPS6KA3, RRAS2, RUNX1T1, RYBP, SAMD4A, SAP30L, SBF2, SCAI, SCAMP5, SCHIP1, SCML2, SCN3B, SCYL2, SDK1, SEMA5B, SENP1, SERINC5, SERPINH1, SESN1, SESTD1, SETDB1, SETDB2, SFXN3, SGCB, SGK1, SGMS2, SH3BP5L, SH3GLB1, SH3GLB2, SH3PXD2A, SH3PXD2B, SH3RF3, SHPRH, SHROOM2, SIAH3, SIDT1, SIDT2, SIKE1, SIRT1, SIX5, SKI, SLC16A1, SLC16A14, SLC16A7, SLC22A7, SLC2A14, SLC2A3, SLC30A3, SLC31A1, SLC36A1, SLC43A2, SLC5A8, SLC6A14, SLC7A6, SLK, SMARCA2, SMIM17, SMPD3, SMS, SMTNL2, SNIP1, SNRK, SNX24, SOCS7, SOWAHC, SOX12, SP1, SPARC, SPAST, SPEN, SPNS1, SPRY4, SPSB4, SPTAN1, SPTY2D1, SRSF10, SS18L1, STAG2, STARD8, STAT3, STC1, STK35, STMN2, STRN, STRN3, STRN4, STX16, STX17, SUN1, SVIL, SYPL2, TADA2B, TAF11, TAF5, TANC1, TCF4, TDG, TENM3, TET1, TET2, TET3, TFAP2C, TFEB, TFEC, TGFB2, TIAM1, TIGD5, TIMM8B, TLCD3B, TLL1, TMEM132A, TMEM151B, TMEM169, TMEM178B, TMEM183A, TMEM236, TMEM33, TMEM65, TMOD3, TMTC3, TNFAIP1, TNFAIP3, TNFRSF1A, TNRC18, TP53INP1, TP53INP2, TPK1, TRAF3, TRAF4, TRAF5, TRAFD1, TRAK2, TRIB2, TRIM63, TRIM9, TSPAN14, TTC9, TUBB2A, TUBB2B, TUBD1, U2SURP, UBE2H, UBE2K, UBFD1, UBTD2, UBTF, UNC13B, UPK1B, USP31, USP34, USP37, USP42, USP6NL, VANGL1, VASH1, VASH2, VCPKMT, VEGFA, VHL, VPS36, VPS37C, VTA1, WASF1, WBP1L, WDFY1, WDR26, XKR4, XKR6, XKR7, XPO4, YBX3, YPEL2, ZBTB10, ZBTB20, ZBTB34, ZBTB40, ZBTB41, ZBTB46, ZBTB47, ZBTB5, ZC4H2, ZDHHC21, ZDHHC5, ZER1, ZFP36L1, ZFP91, ZFX, ZFYVE26, ZHX3, ZKSCAN3, ZKSCAN4, ZMIZ1, ZMYM2, ZMYM3, ZNF282, ZNF366, ZNF469, ZNF512B, ZNF518B, ZNF704, ZSCAN25
